Paper: PMC11495078
Source: Rummagene, which extracts columns of genes from supplementary tables. Genes are given as human symbols even where the study used another organism, and not in the table's order.

Column: 40168_2024_1920_MOESM1_ESM.docx-3-Genes
Genes (7): BGLAP, BMP2, FGF23, IL10, IL17A, TNFRSF11B, TNFSF11
